Paper: PMC9113293 (part 1 of 4)
Source: Rummagene, which extracts columns of genes from supplementary tables. Genes are given as human symbols even where the study used another organism, and not in the table's order.

Column: DataSheet_1.xlsx-Sheet1-id
Caption: modification-related genes from prior articles, reviews, and databases (Reactome, CPDB, KEGG, MSigDB) (28–36) ( **Table S1**)  List of 7-Methygunaosime (m7G) related genes  Click here for additional data file
Genes (28): EIF4E2 EIF4E NUDT3 EIF4G3 NUDT11 LSM1 LARP1 WDR4 NCBP2 NSUN2 GEMIN5 EIF4E1B CYFIP1 NCBP3 DCPS METTL1 SNUPN IFIT5 EIF4E3 NCBP2L NUDT10 EIF3D EIF4A1 NCBP1 DCP2 NUDT4 AGO2 NUDT16

Column: DataSheet_3.xlsx-Table_S3_MGCS1_amp_genes-5q35_3
Caption: used to decode the amplification and deletion regions on chromosomes of each group ( **Table S3**)  Recurrently amplified and deleted regions in the three subgroups calculated by GISTIC2.0  Click here for additional data file
Genes (99): ARL10 N4BP3 ZNF354A RMND5B HNRNPH1 DOK3 HK3 NHP2 TRIM41 PRR7 MAML1 HNRNPAB CREBRF RUFY1 TRIM52 TRIM7 EIF4E1B THOC3 TMED9 NSD1 GRM6 ADAMTS2 DBN1 PRELID1 SLC34A1 OR2V2 SFXN1 PHYKPL CPEB4 OR4F29 MSX2 CBY3 TSPAN17 B4GALT7 PROP1 MRNIP MGAT1 UNC5A HIGD2A SNCB OR2Y1 FAM153A LTC4S F12 RASGEF1C FAM193B BNIP1 HRH2 RNF130 MAPK9 GRK6 GPRIN1 RAB24 ZNF454 DDX41 ZNF354B RNF44 SCGB3A1 FLT4 GMCL2 BOD1 ZNF879 STC2 FAF2 NKX2-5 C5orf47 BTNL3 ZNF346 OR2V1 FGFR4 CLTB ZFP62 BTNL8 PDLIM7 RACK1 OR4F16 ZNF354C ZFP2 RGS14 CDHR2 KIAA1191 MGAT4B UIMC1 CANX SIMC1 COL23A1 CNOT6 GFPT2 NOP16 CLK4 SQSTM1 LMAN2 PFN3 BTNL9 MXD3 TBC1D9B CPLX2 NSG2 DRD1

Column: DataSheet_3.xlsx-Table_S3_MGCS1_amp_genes-15q26_1
Genes (115): ZNF710 BNC1 SELENOS CHSY1 MRPL46 WDR93 TMC3 EFL1 AGBL1 LRRC28 SV2B POLG FES SYNM MESP1 ST8SIA2 KLHL25 ZSCAN2 AEN OR4F6 PEX11A MCTP2 UNC45A TTC23 WDR73 ABHD17C KIF7 FURIN LINS1 NGRN LYSMD4 IGF1R MAN2A2 HAPLN3 PRC1 IDH2 GOLGA6L9 RLBP1 GDPGP1 GOLGA6L10 ARPIN ACAN ANPEP AP3S2 RAMAC IQGAP1 SEC11A SNRPA1 CEMIP ADAMTS17 MEF2A ALDH1A3 SPATS1 WHAMM NR2F2 SH3GL3 ARNT2 SAXO2 MESP2 MESD CHD2 PGPEP1L CERS3 AP3B2 BLM CPEB1 MEX3B BTBD1 RCCD1 HDGFL3 MFGE8 TLNRD1 FANCI ADAMTSL3 CFAP161 MRPS11 DET1 ZNF774 PDE8A ARPIN-AP3S2 PCSK6 TM2D3 CIB1 SEMA4B ARRDC4 HOMER2 C15orf40 OR4F15 RGMA FSD2 PLIN1 IL16 LRRK1 HDDC3 TICRR CRTC3 AKAP13 ASB7 SLCO3A1 NTRK3 FAM174B TTLL13 ALPK3 TARS3 VPS33B ISG20 SLC28A1 TM6SF1 STARD5 NMB GOLGA6L4 RPS17 RHCG ABHD2 ZNF592

Column: DataSheet_3.xlsx-Table_S3_MGCS1_amp_genes-9p24_1
Genes (741): ZDHHC21 PHYHD1 PRPF4 ACO1 RORB SPATA31A7 PTGES2 CCIN OR1B1 INIP RIC1 ST6GALNAC4 UNC13B ANP32B PTGES PTAR1 TPD52L3 CDKN2B NEK6 ORM2 ADAMTSL2 TTF1 DNLZ UBAP2 DYNC2I2 PAX5 NR4A3 IFNE SPTAN1 C5 KDM4C OR1J4 PPP6C SMARCA2 TUT7 NIPSNAP3A PIGO CARNMT1 ACTL7B OR13C9 GTF3C5 STOML2 C9orf40 STRBP C8G TGFBR1 RABGAP1 ODF2 KLF4 IFNA17 GALT NUTM2F CTSV PTPA GRHPR QSOX2 OSTF1 MSANTD3 GNE SMU1 UGCG ROR2 RECK RGS3 NPDC1 CNTLN CORO2A GAPVD1 OR1N2 ZNG1F PLPP6 LCN12 MSMP ABITRAM IFNW1 ZNG1A ALG2 BARX1 CD72 SLC71A2 TESK1 SPATA31A5 ACTL7A BAAT TMEM215 ZCCHC7 IFT74 PGM5 MAN1B1 SCAI OR1L1 SPATA31F3 PLGRKT CD274 MAMDC4 OR1J2 SHC3 SEMA4D COL15A1 SNAPC4 OBP2A SPIN1 BBLN CNTFR HINT2 HEMGN TOR1A REXO4 ABL1 MYMK TOR1B CNTNAP3 ADAMTSL1 ABCA2 ECPAS SURF1 TDRD7 RNF208 FANCG PTPRD DMRTA1 SPATA31D1 DAPK1 DMAC1 SPOUT1 TTC16 ENDOG DAB2IP PLPP7 TRPM3 LMX1B UHRF2 DMRT1 C9orf152 SPATA31E1 GNA14 IARS1 SLC28A3 PRDM12 FRMPD1 EHMT1 WASHC1 SUSD1 MEGF9 AQP7 MELK NACC2 HNRNPK OR1Q1 ENG SWI5 PSIP1 TMEM8B ZNF618 STXBP1 TOMM5 ERMP1 KLF9 AJM1 CDK5RAP2 HSPA5 IFNA6 PRKACG FUT7 COL5A1 GNAQ DOCK8 LRRC19 PTPDC1 FCN1 LHX3 RNF224 LPAR1 PIP5KL1 NOL8 TMEM210 PDCL RC3H2 CCL27 RFK RXRA ELP1 NTMT1 CCDC171 SYK COL27A1 DPM2 TRIM14 CTSL IFNK ANKRD18A NUTM2G CAAP1 SPATA31A6 CCDC187 GLIPR2 NCS1 GADD45G AQP3 RGP1 EGFL7 WDR5 ANKRD20A1 HDHD3 EXOSC2 ELAVL2 ZNF782 TRAF2 HSDL2 DDX31 INVS ZNF484 OR1L4 IFNA14 PAEP NUDT2 RPL35 SMC2 OR1K1 TAL2 NTRK2 PRXL2C CYLC2 DNAJA1 STPG3 SPAAR VPS13A AKNA UBE2R2 NSMF TTC39B TUSC1 PLAA CAMSAP1 BSPRY ECM2 HAUS6 PPP3R2 TBC1D13 OR5C1 GBGT1 NUP188 RLN1 LRRC26 CCDC183 CFAP157 MAMDC2 PTGR1 CDC37L1 FKTN SH3GL2 GOLGA1 FOCAD BRINP1 INPP5E ZMYND19 TRUB2 NRARP LCN9 NR5A1 ERCC6L2 SLC25A25 ABHD17B IFNA21 GRIN1 CAVIN4 ZNF189 SLC25A51 QNG1 PSAT1 FAM221B TPM2 FBP2 C9orf153 FOXD4L6 LCN1 NCBP1 CDC26 PAXX TRIM32 PHF19 INSL4 BRD10 TUBB4B HSD17B3 KCNV2 ZFP37 RALGDS SVEP1 RPL12 SARDH VCP ANKS6 LCN6 KIF12 DNAJC25-GNG10 SAXO1 SSNA1 SAPCD2 ERP44 NDUFA8 CRB2 FOXD4L5 OR13C5 FPGS SPACA9 PMPCA GPSM1 FOXE1 OR1L6 IL33 ZNF169 SUSD3 IFNA2 IFNA7 CARD19 TMEFF1 SHB LOC730098 ENTR1 FKBP15 SHOC1 NDOR1 TOR2A FGD3 OR13C2 PNPLA7 PLIN2 IFNA5 GLDC CCDC180 DBH RNF20 SPATA31C2 CREB3 SPATA6L PTPN3 NMRK1 ZNF462 PSMD5 FIBCD1 DMRT2 CNTRL GLT6D1 KLHL9 LINGO2 OR13F1 OR13J1 IFNA4 PRSS3 SLC35D2 MUSK SLC34A3 IDNK RAB14 TLE1 WDR38 ACER2 PKN3 CDKN2A CHMP5 NELFB CCDC107 RLN2 HACD4 GOLM1 SPATA31C1 ARPC5L ALDH1B1 IZUMO3 RRAGA FOXD4 RFX3 TMEM141 ST6GALNAC6 NDUFB6 IPPK ATOSB HABP4 ZER1 HMCN2 PDCD1LG2 JAK2 AK8 TXNDC8 MED22 SLC31A1 GOLGA2 LURAP1L STX17 ENTPD8 CFAP95 CER1 CARD9 FAM163B CERCAM TPRN CACFD1 CYSRT1 GPR107 RAD23B LCN8 NFIL3 ASPN ZNF883 ALDH1A1 MLANA TMOD1 ZBTB43 SPATA31D4 DNM1 ZBTB34 TMEM245 GABBR2 PBX3 KCNT1 SPATA31F1 ANXA1 SPINK4 NIBAN2 MTAP HRCT1 LHX6 ZNF79 TSC1 INSL6 SPATA31A3 BICD2 EXOSC3 AIF1L OLFM1 TZMP1 LCN2 AGTPBP1 RANBP6 OR2S2 SEC61B SET OBP2B TNC DCAF12 PRRC2B UBAC1 ABCA1 TOR4A IFNB1 IFNA8 SEC16A APTX PTGDS AUH IFNA16 TNFSF15 EXD3 RCL1 PPP1R26 CIMIP2B ENHO TMEM203 SPMIP6 MED27 POLE3 OR13C4 GSN ANGPTL2 EQTN ZFAND5 SIGMAR1 ASS1 PUM3 NFX1 RABL6 SPTLC1 TMEM250 TAF1L FAM120AOS FRMD3 GLE1 RABEPK TJP2 C9orf85 TNFSF8 STOM ZNF658 NOXA1 NAIF1 PCSK5 ABO TLE4 ZNG1E GALNT12 LCN10 ATP6V1G1 C9orf57 FXN FBXW2 CKS2 UCK1 FSD1L SPATA31G1 GLIS3 RPP25L ZDHHC12 ZNF483 DCTN3 CIMIP2A PTGS1 MVB12B PTCH1 FAM219A OR2K2 SPATA31A1 FBXW5 PGAP4 ENTREP1 GPR21 SETX GARNL3 MRPS2 DOLK TOPORS PTRH1 IGFBPL1 C9orf50 FNBP1 MYORG KIF27 NAA35 OMD USP20 LAMC3 MSANTD3-TMEFF1 IFNA13 DENND1A RUSC2 TYRP1 GAS1 TTLL11 RNF38 PIERCE1 OGN BRD3OS EPB41L4B OR1J1 RNF183 NTNG2 CCL21 ALAD CEL SOHLH1 FAM78A FANCC CCL19 DMRT3 ARRDC1 ADAMTS13 IFNA10 SNAPC3 POLR1E TLN1 RAPGEF1 NIPSNAP3B SLC1A1 AGPAT2 SLC44A1 GDA TLR4 DPH7 GKAP1 DCAF10 BARHL1 CTNNAL1 EEIG1 UBQLN1 SPATA31D3 NANS AMBP TMEM252 FBP1 SLC46A2 QRFP ISCA1 PAPPA OR1L3 TBC1D2 NUP214 PRRX2 ORM1 CLTA ENTPD2 KYAT1 CNTNAP3B UBAP1 RBM18 BAG1 DIPK1B DPP7 GBA2 BNC2 LHX2 DENND4C C9orf43 RIGI TRPM6 SLC2A8 APBA1 XPA SLC24A2 KANK1 CEP78 UAP1L1 DIRAS2 CLIC3 GFI1B OR1N1 DOLPP1 MRPL41 TRMT10B FRRS1L MRRF TMC1 POMT1 IL11RA ARHGEF39 CDK9 CRAT DNAI1 SNX30 ZBTB6 IER5L NINJ1 SURF2 FBXO10 ZNF367 FAM120A VLDLR TRMO MIGA2 GGTA1 LCNL1 AK3 MRPL50 IFNA1 SLC27A4 BRD3 NOL6 TMEM268 SPAG8 ASB6 S1PR3 TMEM38B SLC31A2 NXNL2 PSMB7 OR13C3 PALM2AKAP2 CEMIP2 PABIR1 COQ4 ZBTB26 KIF24 ALDOB LRRC8A CENPP MOB3B FOXD4L3 ASTN2 PIP5K1B TEX10 TXN OLFML2A RASEF TRAF1 DNAJC25 EDF1 LRSAM1 CDK20 AK1 SURF4 STKLD1 NPR2 PHF24 MORN5 RPL7A FUBP3 PTBP3 AOPEP ZBTB5 C9orf72 FOXB2 GNG10 KIAA1958 RMI1 CACNA1B CFAP77 RPS6 VAV2 NOTCH1 RALGPS1 ANAPC2 WDR31 LCN15 SURF6 MPDZ ANKRD18B OR1L8 PRUNE2 B4GALT1 SH2D3C CA9 FOXD4L4 TSTD2 MLLT3 SECISBP2 PHPT1 TEK URM1 FCN2 NR6A1 C9orf78 SMC5 WHRN WNK2 SH3GLB2 ZNF510 GTF3C4 NFIB OR13C8 GCNT1 SLC2A6 PHF2 FREM1 DNAJB5 ARID3C OR13D1 CIZ1 PLPPR1 SIT1 GRIN3A MAPKAP1 CDC14B

Column: DataSheet_3.xlsx-Table_S3_MGCS1_del_genes-1p36_21
Genes (27): HNRNPCL2 PRAMEF13 PRAMEF14 PRAMEF1 PRAMEF25 PRAMEF15 HNRNPCL1 HNRNPCL3 PRAMEF19 PRAMEF6 PRAMEF33 PRAMEF26 PRAMEF7 PRAMEF18 PRAMEF8 HNRNPCL4 PRAMEF27 PRAMEF2 PRAMEF5 LRRC38 PRAMEF17 PRAMEF10 PRAMEF11 PRAMEF12 PRAMEF22 PRAMEF4 PRAMEF20

Column: DataSheet_3.xlsx-Table_S3_MGCS1_del_genes-2q37_3
Genes (36): AQP12B AQP12A THAP4 TWIST2 ATG4B AGXT RTP5 ANKMY1 RNPEPL1 KIF1A ING5 SNED1 GPC1 DUSP28 OR6B3 CAPN10 GPR35 MAB21L4 PDCD1 OTOS COPS9 MTERF4 FARP2 HDAC4 NEU4 GAL3ST2 ANO7 OR6B2 HDLBP NDUFA10 PASK DTYMK STK25 BOK PPP1R7 D2HGDH

Column: DataSheet_3.xlsx-Table_S3_MGCS1_del_genes-4q32_1
Genes (5): PDGFC GLRB ASIC5 TDO2 CTSO

Column: DataSheet_3.xlsx-Table_S3_MGCS1_del_genes-2q35_1
Genes (101): ASIC4 TMBIM1 SLC11A1 COL4A3 CAB39 RUFY4 CRYBA2 TNS1 CATIP SP140L WDFY1 FBXO36 ABCB6 RNF25 NYAP2 ANKZF1 NHEJ1 CTDSP1 SLC4A3 IRS1 DAW1 TRIP12 PAX3 TTLL4 SLC23A3 CCL20 PSMD1 SERPINE2 ZFAND2B WNT10A SLC19A3 TM4SF20 GLB1L ATG9A GPR55 SPHKAP PTPRN SLC16A14 BCS1L TMEM198 AP1S3 SCG2 TUBA4B USP37 PLCD4 DES PNKD SGPP2 B3GNT7 CHPF ACSL3 CXCR2 FARSB SP110 C2orf72 DNER FAM124B IHH RESP18 ARMC9 ZNF142 MRPL44 WNT6 SP100 ARPC2 STK11IP CNPPD1 DOCK10 VIL1 OBSL1 SPATA3 CUL3 TUBA4A STK16 RHBDD1 CNOT9 KCNE4 EPHA4 INHA PRKAG3 SPEG CYP27A1 HTR2B RETREG2 DNAJB2 FEV CDK5R2 GPBAR1 DNPEP PID1 ITM2C AAMP SP140 GMPPA MFF CXCR1 STK36 CFAP65 COL4A4 AGFG1 MOGAT1

Column: DataSheet_3.xlsx-Table_S3_MGCS1_del_genes-1q44
Genes (213): OR2T33 OR2M2 OBSCN OR2T34 HEATR1 ARV1 CHML URB2 PSEN2 AKT3 RHOU EGLN1 HNRNPU KCNK1 ACBD3 C1orf198 CAPN9 ENAH TRIM11 OR14I1 SDCCAG8 FH WDR26 CNIH3 LIN9 FMN2 SPMIP3 H3-4 PRSS38 MAP3K21 DISC1 HLX OR14C36 DEGS1 OR13G1 TAF1A SLC30A10 C1orf35 FAM89A OR2L8 GUK1 WDR64 KIF26B PARP1 RGS7 GNPAT EXOC8 SRP9 OR2L3 RAB3GAP2 TP53BP2 NLRP3 USH2A OR6F1 TFB2M OR2T5 MAP10 PCNX2 OR2G6 IBA57 MIXL1 BECN2 CATSPERE OR2AK2 GJC2 OR2M5 RNF187 MARK1 ZNF672 COG2 SMYD3 CNST MTR LYPD8 WNT9A ITPKB TGFB2 AGT TRIM58 TBCE OR2T2 SDE2 CHRM3 LBR PGBD5 KCNK2 H2AC25 OR2B11 OR14A16 OR2L5 LYST OR2T8 COA6 ESRRG OR2T35 DISP1 PGBD2 OR2M7 B3GALNT2 TOMM20 OR2C3 ZBTB18 H2BC26 ERO1B WNT3A KMO MRPL55 SUSD4 GCSAML ZNF670 CDC42BPA IRF2BP2 FAM177B ZNF692 GREM2 NTPCR CNIH4 OR2T10 PLD5 OR2T27 VN1R5 OR2M3 ACTA1 OR1C1 BROX OR2T29 OR2T11 RBM34 NUP133 OR2T3 ZNF496 GNG4 AIDA LEFTY2 GPATCH2 OR2T6 OPN3 TLR5 DRC8 OR2T12 OR2L13 TRIM67 EXO1 ZNF678 SPRTN ACTN2 MAP1LC3C ZNF669 TAF5L AHCTF1 BPNT1 FSAF1 OR2W3 NVL NID1 DESI2 EDARADD ADSS2 H3-3A SNAP47 RYR2 CAPN8 CCDC185 LYPLAL1 DUSP10 JMJD4 TSNAX TMEM63A TTC13 KCTD3 IARS2 MT1HL1 COQ8A C1orf115 OR2G3 GALNT2 DNAH14 ZNF124 CCSAP STUM OR11L1 CEP170 GPR137B EPHX1 SH3BP5L EPRS1 GGPS1 FBXO28 LEFTY1 SCCPDH SPATA17 RAB4A ABCB10 HHIPL2 OR2T1 PYCR2 OR2M4 SIPA1L2 ARID4B RRP15 TARBP1 ZP4 ARF1 OR2T4 COX20 TRIM17 MIA3 LGALS8 CAPN2 ZNF695 SLC35F3 OR2L2 OR2G2

Column: DataSheet_3.xlsx-Table_S3_MGCS1_del_genes-10q26_3; DataSheet_3.xlsx-Table_S3_MGCS1_del_genes-10q26_3_1; DataSheet_3.xlsx-Table_S3_MGCS1_del_genes-10q26_13
Genes (82): VENTX CUZD1 C10orf88 ADAM8 UROS FGFR2 ATE1 SYCE1 NKX6-2 JAKMIP3 ZRANB1 FANK1 FAM24B OAT SCART1 DUX4 CPXM2 KNDC1 NSMCE4A DOCK1 FAM24A IKZF5 DHX32 NKX1-2 UTF1 DPYSL4 TACC2 C10orf143 CALY HMX3 ZNF511 NPS EEF1AKMT2 CLRN3 BNIP3 MGMT LRRC27 INSYN2A PLEKHA1 CFAP46 MKI67 GPR26 WDR11 ABRAXAS2 EDRF1 DMBT1 PAOX CHST15 FRG2B INPP5A BCCIP C10orf90 ADGRA1 STK32C PSTK PWWP2B TUBGCP2 ARMS2 PRAP1 EBF3 LHPP FUOM BUB3 BTBD16 C10orf120 FOXI2 MMP21 HTRA1 TEX36 ACADSB GLRX3 PPP2R2D SPRN MTG1 FAM53B CTBP2 ADAM12 CYP2E1 ECHS1 HMX2 TCERG1L PTPRE

Column: DataSheet_3.xlsx-Table_S3_MGCS1_del_genes-7q33
Genes (269): NUB1 CPA2 OR2F2 ATP6V0E2 TRPV6 TPK1 BRAF ZNF212 SLC35B4 ACTR3B FEZF1 IQUB TSGA13 WNT2 CNTNAP2 PRSS37 LRGUK FLNC KCNH2 SPAM1 ABCF2 GIMAP2 LMBR1 ZNF467 NDUFB2 ZNF800 GALNTL5 ESYT2 RNF133 HIPK2 FASTK PTPRN2 TMEM176B ZNF398 LRRC61 GIMAP5 TMEM176A TES IFT56 KMT2C ATP6V1F CPA4 ARHGEF5 NOS3 MNX1 ABCB8 MKLN1 GRM8 GIMAP4 GCC1 TCAF1 NOBOX CLEC2L LSM8 MKRN1 DENND2A NRF1 OR2A5 CAPZA2 LMOD2 AGBL3 TAS2R39 GPR37 KRABD3 TFEC AKR1B15 AOC1 OR9A2 WEE2 KCND2 TMUB1 TNPO3 SSBP1 WNT16 ASB10 CLCN1 HTR5A CPA1 AHCYL2 GBX1 TMEM140 ING3 WASL PLXNA4 UBN2 OR6B1 CAV1 FAM3C CHCHD3 ASB15 ZNF775 CAV2 ANKRD7 PIP TMEM209 SLC13A1 RNF32 ZYX CUL1 ST7 AKR1B10 ZNF746 GIMAP1 SMKR1 PTPRZ1 TRIM24 TBXAS1 KDM7A HYAL4 CALU CRYGN CYREN SLC37A3 GSTK1 CTAGE15 METTL2B GIMAP6 PAX4 OR9A4 BPGM LRRC4 TAS2R60 NOM1 OR2F1 OR2A14 LEP AASS PRSS1 RARRES2 MGAM2 OPN1SW PDIA4 PTN CHPF2 SLC13A4 WDR86 TMEM139 PODXL EN2 DGKI IRF5 OR2A2 GARIN1B SND1 TMEM178B SSMEM1 CCDC136 INSIG1 SMO ZNF282 POT1 TAS2R16 OR2A1 C7orf33 ADCK2 TSPAN12 HILPDA FAM131B CTAGE4 ARF5 KIAA1549 CREB3L2 RBM28 GIMAP1-GIMAP5 CTTNBP2 ASZ1 NCAPG2 OR2A25 GARIN1A SHH RAB19 TAS2R4 TMEM213 CNOT4 CALD1 TAS2R38 CDK5 PAXIP1 PRSS58 MEST GIMAP8 SLC4A2 SVOPL AGAP3 PRSS2 AKR1D1 CEP41 DRC11L VIPR2 NDUFA5 TMEM229A STMP1 FSCN3 CTAGE8 DYNC2I1 ZNF786 TAS2R40 CPA5 STRIP2 CHRM2 CNPY1 COPG2 ZNF783 OR2A12 EXOC4 GALNT11 TAS2R41 ZNF777 MET KCP NUP205 FMC1-LUC7L2 PARP12 RBM33 EZH2 TRPV5 FAM180A CASP2 EPHA1 ACTR3C TSPAN33 ASIC3 PRKAG2 CTAGE6 TAS2R5 MGAM ZC3HC1 OR6V1 TAS2R3 EPHB6 DENND11 GIMAP7 ARHGEF35 ATG9B XRCC2 ZC3HAV1L AGK OR2A7 KLRG2 REPIN1 WDR91 ZNF862 STRA8 LOC728743 RNF148 DNAJB6 KEL UBE2H CADPS2 DPP6 RHEB ZNF425 IMPDH1 TCAF2 SMARCD3 AKR1B1 UBE3C CPED1 LUC7L2 SOFU1 MRPS33 KLF14 CLEC5A ATP6V0A4 PRRT4 ZC3HAV1 FMC1 KLHDC10 CFTR

Column: DataSheet_3.xlsx-Table_S3_MGCS1_del_genes-11q13_4
Genes (194): HIKESHI LIPT2 AAMDC OR2AT4 NADSYN1 NARS2 NUDT8 DLG2 KRTAP5-11 CREBZF LAMTOR1 KRTAP5-10 LTO1 RELT MRGPRF B3GNT6 C2CD3 RNF169 GAL CABP2 SLCO2B1 GAB2 PLEKHB1 SYTL2 TPCN2 PRSS23 NOX4 P4HA3 COA4 DGAT2 FGF3 NAALAD2 THAP12 JRKL ACER3 KDM4E AMOTL1 RAB30 DNAJB13 PRCP MAP6 INTS4 PPP6R3 RNF121 NUMA1 PAAF1 TRIM49 P2RY2 FGF19 KCTD21 CEP57 MAML2 ARHGEF17 TRIM77 MRPL48 FOLR2 USP35 CWC15 FAM168A PPME1 TPBGL TRIM49D1 UVRAG SMCO4 FZD4 DEFB108B NDUFV1 TAF1D TBX10 IL18BP RPS3 ALDH3B1 UNC93B1 FOLR1 C11orf97 CHKA TMEM126B EMSY MOGAT2 IZUMO1R GPR83 MTMR2 OMP NDUFC2-KCTD14 LRTOMT ALG8 UCP2 CLNS1A EED SPCS2 TRIM64B MED17 CHORDC1 CLPB ANKRD42 INPPL1 ANKRD49 ME3 LRP5 TRIM64 P2RY6 MRPL21 CTTN TENM4 PHOX2A ACY3 CHRDL2 SERPINH1 VSTM5 FAM181B MRGPRD SESN3 CEP295 AQP11 PAK1 SHANK2 TRIM49C FCHSD2 POLD3 KCNE3 TRIM49D2 RSF1 RAB6A C11orf24 ALDH3B2 KMT5B FAT3 KRTAP5-9 KRTAP5-7 MYEOV ARAP1 ATG16L2 DDIAS BKGD CCDC90B FOLR3 TESMIN KCTD14 THRSP IGHMBP2 LRRC32 GSTP1 PGM2L1 PDE2A FGF4 SLC36A4 CCDC89 PANX1 ARRB1 CAPN5 PCF11 ANO1 RAB38 SRSF8 MYO7A CTSC DEUP1 TYR FUT4 CCDC82 NDUFC2 PICALM TSKU CCDC81 MTNR1B GRM5 CCDC83 HEPHL1 TCIRG1 KRTAP5-8 TMEM135 GDPD4 DHCR7 TMEM126A CCND1 MRE11 UBTFL1 NEU3 FAM76B GDPD5 PIWIL4 XRRA1 KLHL35 ANAPC15 NDUFS8 UCP3 ENDOD1 PPFIA1 WNT11 CNTN5 KDM4D CPT1A FADD STARD10

Column: DataSheet_3.xlsx-Table_S3_MGCS1_del_genes-3p14_1
Genes (15): FRMD4B SLC25A26 MAGI1 SUCLG2 LMOD3 KBTBD8 UBA3 TAFA4 LRIG1 FOXP1 EOGT ARL6IP5 TMF1 TAFA1 MITF

Column: DataSheet_3.xlsx-Table_S3_MGCS1_del_genes-5q11_2
Genes (169): SMN2 ACOT12 UTP15 ARRDC3 IL6ST RAB3C ATG10 CWC27 CCNB1 MCIDAS PLK2 MOCS2 RGS7BP CD180 SREK1 BDP1 CENPK FOXD1 SSBP2 ITGA1 RASGRF2 AGGF1 OTP CDK7 VCAN CRHBP GZMA LYSMD3 ADAMTS6 ANKRD34B CKMT2 HTR1A PELO ARHGEF28 ANKRD31 MAP1B IPO11 POLK GFM2 SERINC5 ISL1 F2R MBLAC2 PDE8B HAPLN1 NDUFAF2 OCLN GTF2H2C_2 CETN3 ZSWIM6 MARVELD2 AP3B1 ARSB SCAMP1 SGTB PTCD2 RASA1 PPWD1 HEXB TAF9 WDR41 MIER3 GTF2H2 EDIL3 TRIM23 SNX18 RPS23 DHFR EMB ESM1 ITGA2 SETD9 HSPB3 BHMT2 PLPP1 MRPS27 GPBP1 F2RL2 SLC38A9 ZCCHC9 SLC30A5 POLR3G S100Z FAM169A HCN1 CMYA5 GCNT4 GTF2H2C FCHO2 ADGRV1 DMGDH CCNO IL31RA CERT1 CCDC125 MAST4 ENC1 PIK3R1 HMGCR SV2C F2RL1 FST SMN1 TRAPPC13 JMY AK6 CDC20B DHX29 RAD17 SERF1A MTX3 GAPT SPZ1 SMIM15 ELOVL7 TMEM161B TNPO1 SHISAL2B ZBED3 ANKDD1B IQGAP2 POC5 TBCA PDE4D MAP3K1 CENPH COX7C HOMER1 THBS4 SERF1B SREK1IP1 DIMT1 NDUFS4 TMEM174 MCCC2 MRPS30 KIF2A ANKRA2 ANKRD55 BHMT LHFPL2 ERBIN NAIP CCNH TENT2 XRCC4 BTF3 MEF2C PARP8 KGD4 GZMK ARL15 TMEM171 NLN CARTPT DDX4 ZNF366 RNF180 GPX8 LRRC70 ERCC8 MSH3 ACTBL2 FAM151B DEPDC1B TMEM167A NSA2 ZFYVE16 MTREX

Column: DataSheet_3.xlsx-Table_S3_MGCS1_del_genes-18q23
Genes (28): PTGR3 ZNF236 CNDP2 GALR1 ZNF407 ZNF516 C18orf63 SMIM21 ADNP2 PARD6G HSBP1L1 SLC66A2 MBP RBFA TIMM21 TSHZ1 NFATC1 CTDP1 CYB5A SALL3 ATP9B DIPK1C TXNL4A KCNG2 NETO1 CNDP1 FBXO15 CBLN2

Column: DataSheet_3.xlsx-Table_S3_MGCS1_del_genes-4q28_2
Genes (177): GYPB EIF4E TET2 GAR1 DNAJB14 IL21 ENPEP CLGN ADH1A NDST4 C4orf33 LARP7 ADH6 ANKRD50 C4orf51 ARSJ POU4F2 SMARCA5 ELOVL6 MGARP PITX2 OTUD4 LSM6 PAPSS1 ANXA5 DAPP1 ADH1B UNC5C ABHD18 CYP2U1 TTC29 GSTCD BDH2 H2AZ1 NEUROG2 SMAD1 SLC39A8 SETD7 IL15 ADH1C MANBA LRIT3 ANAPC10 PPP3CA NUDT6 PABPC4L FGF2 ZGRF1 NPNT NOCT PPA2 BANK1 MGAT4D JADE1 MFSD8 CCSER1 RAB33B COL25A1 NOAZFP RPL34 AIMP1 MTTP MGST2 HSPA4L PLK4 NAA15 USP38 NR3C2 ABCE1 ALPK1 HPGDS INPP4B DDIT4L TRAM1L1 SLC7A11 CFI IL2 SLC9B1 BBS12 UGT8 PDHA2 TRMT10A NDST3 TNIP3 LEF1 RNF150 CISD2 ARLN UBE2D3 FAT4 NFKB1 PCDH10 ANK2 HADH EMCN TSPAN5 TIFA PCDH18 CCNA2 GAB1 RAP1GDS1 PLA2G12A SLC9B2 CENPE TBCK ADH5 ELMOD2 EXOSC9 ADH7 CAMK2D USP53 MAD2L1 C4orf17 FABP2 SYNPO2 INTU SLC25A31 PDE5A PRSS12 SEC24D FREM3 SGMS2 ETNPPL TBC1D9 DKK2 PRDM5 PGRMC2 SCOC MCUB GYPA MYOZ2 LAMTOR3 TACR3 SCLT1 SEC24B HHIP ADH4 TMEM184C METTL14 ELF2 NDUFC1 PDLIM5 FAM241A GRID2 BLTP1 METAP1 AFG2A OSTC NDNF EDNRA BBS7 QRFPR ARHGAP10 SPRY1 CXXC4 STPG2 BMPR1B ADAD1 ZNF827 UCP1 GYPE MMAA RRH TRPC3 LARP1B ATOH1 PRMT9 INTS12 GIMD1 AP1AR CASP6 SLC10A7 SMARCAD1 ARHGEF38 MAML3 SMIM43 EGF

Column: DataSheet_3.xlsx-Table_S3_MGCS1_del_genes-10q25_3
Genes (706): KLLN ALOX5 CDC123 RASGEF1A PBLD ZRANB1 PDZD8 MYOZ1 ZNF33A CHUK PDCD4 ZCCHC24 CDHR1 SFXN3 NDST2 HERC4 P4HA1 PPP2R2D RBM20 PWWP2B PLXDC2 FAM171A1 BORCS7 MSRB2 ITPRIP RASSF4 USP54 GDF10 PFKFB3 NUDT13 CUL2 CCDC3 NEUROG3 VCL GDI2 SEC31B AGAP6 NMT2 CH25H ZFAND4 TLX1 VPS26A FAS ARHGAP21 ECHDC3 ADD3 PNLIP ENO4 PPP3CB ACSL5 TAF5 GPAM GLUD1 TMEM254 TSPAN15 IFIT5 ITIH2 DKK1 TET1 OR13A1 PDSS1 GDF2 AVPI1 CTNNA3 SORCS3 AFAP1L2 ADIRF MKX PIP4K2A CACNB2 LARP4B ANTXRL SEC24C SYNPO2L DYDC2 PDLIM1 OGDHL SNCG MICU1 NT5C2 HKDC1 AKR1C3 WAPL OGA LRRC18 RPS24 NKX2-3 CALHM1 DHTKD1 NPS SORBS1 PLAC9 NEBL PANK1 CDNF WBP1L DHX32 IFIT1B MAPK8 PRAP1 ACBD5 COMMD3 FFAR4 ZNF485 MRPS16 ZNF33B DNMBP GAD2 AKR1C1 NPM3 KIF5B INPP5F MCM10 PRLHR DRGX CRTAC1 TM9SF3 WNT8B ARMH3 STAMBPL1 IL15RA BMI1 IDI2 ANKRD22 WASHC2C CLRN3 FAM107B WDFY4 DCLRE1C TMEM273 ZNF32 NPY4R AKR1C8 SGPL1 PHYH GRK5 CCDC172 ACTR1A PGAM1 TNKS2 ITGB1 TBATA MYOF RBM17 PCGF5 CCDC7 PHYHIPL PLPP4 FANK1 APBB1IP CELF2 MMP21 ANKRD2 TAF3 UCMA FRA10AC1 SLK ARL5B ATAD1 PARG STOX1 BAMBI CYP2C18 LIPM DNTT ZNF518A NEURL1 DOCK1 MTG1 AGAP4 LRMDA TASOR2 TLL2 UTF1 PPA1 HMX2 UNC5B LRIT1 FRMPD2 HPS1 SAR1A VSIR STK32C CCNJ HOGA1 TRUB1 SFTPA2 CC2D2B FAM25G ADAM8 ANXA8 SEPHS1 SLC18A2 LYZL1 PRDX3 UCN3 LRRC20 STAM KCNK18 VSTM4 BAG3 OPN4 NCOA4 ITGA8 NSMCE4A CSTF2T CISD1 ZNF25 MRC1 ST8SIA6 AGAP5 PCDH15 DENND10 FAM204A MASTL CALML5 CCNY HK1 SFXN4 UPF2 RBP3 SYT15 SUFU TACR2 LCOR CYP17A1 SAMD8 SLIT1 FAM25A KIAA1217 CPXM2 LDB1 SHTN1 EIF4EBP2 KAT6B AKR1C2 ARHGAP12 SPOCK2 HNRNPF RAB11FIP2 RPP38 ENKUR MRPL43 HIF1AN NFKB2 KNDC1 SFXN2 ENTPD1 NKX1-2 CALHM2 MMS19 DNAJB12 FAM24A ATE1 TDRD1 CTBP2 GSTO2 ZNF22 MARVELD1 REEP3 MINPP1 LIPJ VENTX POLL EGR2 GRID1 SUV39H2 PCBD1 LRIT2 PNLIPRP1 TACC2 SH3PXD2A KLF6 NHLRC2 KCNIP2 LIPA NUDT5 ANXA7 HPS6 ZNF488 UBTD1 TRIM8 ANK3 AIFM2 CACUL1 DDX21 ARHGAP19 NKX6-2 NRP1 PALD1 BEND7 RPL21 ITIH5 TEX36 SLF2 IFIT2 FRMD4A EMX2 DNAJC9 MSS51 DDX50 SFTPD VDAC2 ELOVL3 MRLN LIPK OLAH MAT1A ANAPC16 MPP7 FHIP2A LOXL4 NPFFR1 PYROXD2 R3HCC1L CYP2C19 IPMK HNRNPH3 IDI1 PLCE1 RRP12 SCART1 ASAH2 AGAP9 TYSND1 BTBD16 FBXL15 CEP55 PLEKHS1 CCAR1 ASAH2B BCCIP PLEKHA1 PTPRE EIF5AL1 TCF7L2 FGFBP3 COL17A1 NUTM2A MMRN2 CFAP58 GPR15LG FAM53B INA MYO3A PITRM1 MORN4 MINDY3 PDZD7 PCGF6 CALY GPR158 CUTC HABP2 PDE6C TECTB WDR37 C10orf90 ARMC3 BMS1 PKD2L1 DUSP29 FGFR2 ERCC6 SLC35G1 BTAF1 ADRB1 FAM25C LZTS2 PTCHD3 RUFY2 EXOC6 FXYD4 RET FAM149B1 INSYN2A TBC1D12 MBL2 CFAP43 DNAJC12 CUBN ANKRD1 ATOH7 ASCC1 PRXL2A SLC39A12 CYP2E1 SLC16A9 TUBAL3 ANKRD26 SFTPA1 ADARB2 CCDC186 IKZF5 ADAMTS14 SLC25A28 C10orf67 BMPR1A MSMB FAM13C ZDHHC16 SFR1 CUZD1 RSU1 WAC HMX3 ABCC2 TCERG1L TRDMT1 SORCS1 SEMA4G SGMS1 SH2D4B SFMBT2 TMEM26 CSGALNACT2 VWA2 MCMBP ADK WDR11 LGI1 ZWINT SMNDC1 SPAG6 PTF1A BLOC1S2 SCD PSTK GSTO1 POLR3A ERLIN1 ODAD2 DUX4 PIK3AP1 SHOC2 POFUT4 JMJD1C ABLIM1 BTRC NOC3L ECD PAOX PRPF18 DPYSL4 ABRAXAS2 ANKRD16 JCAD PAX2 FAM24B PTPN20 SVIL MCU BLNK ARHGAP22 USP6NL FAM241B CCSER2 KAZALD1 ANXA11 DYDC1 CFAP46 MAP3K8 NUTM2B HPSE2 COL13A1 ADRA2A C10orf120 AKR1E2 ATP5MK NDUFB8 MXI1 SPRN DLG5 TIMM23B C1QL3 RTKN2 FGF8 THNSL1 OPTN AS3MT C10orf95 CPEB3 FRG2B OIT3 SIRT1 ABI1 LIPF GTPBP4 TIMM23 ACBD7 CWF19L1 ZEB1 SEC61A2 CAMK1D PITX3 GOLGA7B ADGRA1 KIN FZD8 BICC1 TUBGCP2 NOLC1 CASP7 RGS10 HACD1 HTRA1 SEC23IP ACTA2 PSD XPNPEP1 RPEL1 INPP5A LDB3 IDE PLA2G12B BNIP3 DPCD LYZL2 C10orf88 PPRC1 ALDH18A1 ADAM12 PLAU ZMIZ1 TFAM CCDC6 HTR7 PRTFDC1 GFRA1 AKR1C4 C10orf53 GOT1 ACSM6 ADO DNA2 PRKCQ SFRP5 UROS SKIDA1 NSUN6 SMC3 BUB3 GHITM PTEN CDK1 DCLRE1A PARD3 BBIP1 DEPP1 ANKRD30A CHAT FAM170B CNNM2 C10orf105 CYP26C1 TIAL1 CNNM1 MEIG1 CHST3 IFIT1 SLC29A3 FRAT1 MACROH2A2 LRRTM3 AP3M1 ZNF438 HECTD2 NANOS1 ENTPD7 VIM PRF1 LIPN RGR TSPAN14 CYP2C9 MALRD1 PI4K2A FUOM PNLIPRP2 NRG3 ATP5F1C SPMIP5 SLC68A1 DNAJC1 HSPA12A PPIF DDIT4 GJD4 PAPSS2 ZNF503 MYPN MGMT NET1 RAB18 SLC18A3 CYP2C8 ZNF248 ARMS2 NRAP ANKRD30BL ATRNL1 ZNF239 TMEM72 PNLIPRP3 EBF3 HELLS ZSWIM8 GLRX3 COMMD3-BMI1 ECHS1 CHCHD1 NODAL DIP2C C10orf62 IFIT3 HHEX IL2RA EDRF1 CYP26A1 CREM ZNF37A A1CF EEF1AKMT2 CALHM3 C10orf143 FOXI2 EIF3A PDCD11 RBP4 ACADSB COMTD1 NUTM2D PRKG1 KIF20B EXOSC1 PPP1R3C EPC1 CABCOCO1 KIF11 OTUD1 GPR26 EBLN1 ZNF487 KIFBP LHPP ARID5B ZMYND11 HSPA14 PTER OAT ZNF365 JAKMIP3 VTI1A PGBD3 RPP30 CALML3 MTPAP SHLD2 GPRIN2 FBH1 DUSP5 PROSER2 UBE2D1 OPALIN ZNF511 TCTN3 CUEDC2 CHST15 STN1 ASB13 MKI67 CXCL12 YME1L1 KCNMA1 NPY4R2 CDH23 PSAP TUBB8 TMEM236 SRGN VAX1 NRBF2 CPN1 ZFYVE27 GATA3 MLLT10 ARL3 SYCE1 FRAT2 RNLS RHOBTB1 ANXA8L1 LBX1 COX15 PFKP CFAP70 SLC16A12 ZDHHC6 FBXW4 SLC25A16 CAMK2G LRRC27 DMBT1 GBF1 C10orf71 SUPV3L1

Column: DataSheet_3.xlsx-Table_S3_MGCS1_del_genes-14q24_2
Genes (589): MAP3K9 SYNJ2BP ACOT2 CLMN MIPOL1 APEX1 BRMS1L NGDN PLEK2 BDKRB2 ARMH4 COX16 GPR132 DCAF11 PSMC1 FITM1 ADSS1 ERG28 AMN CEP128 SLC39A2 PCNX1 C14orf93 LRR1 LGMN ANGEL1 GPHN GTF2A1 NRXN3 OR4K13 COCH COA8 RTL1 RPL36AL LIN52 IFI27L1 AP1G2 L3HYPDH PSMA3 DNAAF2 ARHGAP5 GALNT16 NEDD8 CHMP4A RTRAF ANG GPR135 NDRG2 PRKD1 CCDC177 CDC50B GPATCH2L WDR25 VTI1B TGM1 MGAT2 CPNE6 BCL11B GPX2 OR11G2 TMEM63C MIDEAS ISM2 COX8C NOVA1 SEL1L SERPINA6 FOXN3 ALDH6A1 KCNK10 UBR7 RGS6 DICER1 ALKBH1 DMAC2L ATG2B GPR65 PSEN1 FOXG1 C14orf180 AP5M1 RNASE3 PSMC6 HSPA2 GLRX5 EFS ZNF839 UNC79 NFATC4 CDH24 TTC5 PAX9 TDP1 TUNAR DPF3 KLHDC2 NEDD8-MDP1 TOGARAM1 CTSG TTC9 SLC25A47 JPH4 DHRS2 BEGAIN CPSF2 GSC TRIM9 TMED10 MIA2 ATXN3 OTUB2 RTN1 EMC9 G2E3 TTC6 ASB2 GPR33 ZBTB1 MLH3 BDKRB1 FAM181A TSSK4 CHD8 TGFB3 PPP4R3A GPR68 MOAP1 TPPP2 NYNRIN BMP4 LRRC9 TMEM260 FBLN5 POMT2 JKAMP CDC42BPB LRP10 MDP1 EML5 RDH12 FBXO34 CRIP1 SLC39A9 HEATR4 PAPOLA CDKN3 LTBP2 HSP90AA1 SERPINA9 PRKCH PABPN1 TCL1A MARK3 VCPKMT FUT8 ATP5MJ PTGER2 PSMB5 DEGS2 SLIRP CHURC1-FNTB SIX6 DYNC1H1 CLEC14A DHRS4L2 CHURC1 KIAA0586 KTN1 TEP1 OR4K2 SERPINA4 NRDE2 OXA1L ABHD12B SYT16 FOXA1 PCNX4 NUDT14 RNASE13 ABHD4 RD3L MTA1 NID2 SDR39U1 PPP2R5E TECPR2 PAPLN WARS1 LRRC74A WDR89 PGF TC2N ZFP36L1 TXNDC16 SLC7A8 PRPF39 NFKBIA ACTR10 PSMB11 ACOT1 C14orf132 SOS2 PPP1R3E PARP2 KLC1 SLC22A17 GSTZ1 SMOC1 EIF2B2 ITPK1 NAA30 RPS6KL1 IFI27L2 RPGRIP1 RNASE4 RNASE6 INSM2 C14orf119 SERPINA5 LYSET BAZ1A GOLGA5 CCDC196 MMP14 GMPR2 METTL3 SIVA1 PACS2 OR4N5 EVL SERPINA3 RIOX1 HECTD1 VSX2 EIF2S1 JAG2 POTEG JDP2 OR10G2 PNN SUSD6 ARG2 INF2 SYNE3 RNF31 TBPL2 SPATA7 ATP6V1D FBXO33 COQ6 FLRT2 STRN3 ACIN1 ASPG DLGAP5 YLPM1 NOXRED1 MAPK1IP1L ZDHHC22 KLHDC1 SNX6 ARID4A SAV1 NUMB GCH1 HIF1A RNASE12 NDUFB1 CDKL1 BTBD7 RHOJ OR11H6 MDGA2 RAB2B PROX2 XRCC3 ZFYVE1 FRMD6 IRF9 SRSF5 SLC25A29 ZFYVE26 PNMA1 ACOT4 OSGEP CMA1 GZMB CARMIL3 ARF6 SIX4 LTB4R WDR20 VASH1 SYNE2 TOMM20L MYH7 GNPNAT1 FSCB RALGAPA1 DDX24 TRIP11 ATG14 CALM1 RDH11 TMEM229B AP4S1 HHIPL1 RIN3 PRMT5 BATF TMEM253 TNFAIP2 ARHGEF40 MRPL52 MYH6 GNG2 EML1 NKX2-1 OR5AU1 RBM23 OR4K14 PPP2R3C CMTM5 EXOC3L4 FERMT2 TMEM121 ATL1 FANCM RNF212B CFL2 REM2 DHRS4 ADAM21 CCDC88C FLVCR2 RNASE7 EAPP STXBP6 EGLN3 ZBTB42 RCOR1 AKT1 VRTN DAD1 TRMT61A RNASE10 THTPA OR4M1 CYP46A1 EFCAB11 OR4N2 PRIMA1 OTX2 SNAPC1 ACYP1 BAG5 SCFD1 SPTSSA ESRRB VRK1 KIF26A SLC35F4 BCL2L2 MAP4K5 RNASE9 IFI27 OR11H4 GPHB5 TIMM9 TRAF3 AREL1 PALS1 PSME2 GMFB CCDC197 RNASE8 SRP54 ENTPD5 GSKIP NEK9 ZFYVE21 SIX1 STON2 ZBTB25 TMED8 PRORP NRL PTPN21 ACTN1 OR11H2 PPM1A HEATR5A DIO2 ADCK1 CINP DHRS7 YY1 SLC25A21 MED6 DDHD1 PYGL RPL10L PLEKHG3 AHSA1 REC8 SAMD4A TRMT5 CCDC85C ISCA2 SERPINA10 NKX2-8 FAM161B AHNAK2 FCF1 GALC LRFN5 PCK2 SOCS4 NIN GZMH ZC3H14 METTL17 BCL2L2-PABPN1 ADAM20 NEMF DCAF5 SSTR1 CCNB1IP1 HNRNPC PLEKHD1 CCDC198 SERPINA2 NOP9 PLD4 PIGH SLC38A6 TRAPPC6B ADCY4 ANKRD9 KCNK13 PLEKHH1 BRF1 SIPA1L1 SLC10A1 PPP2R5C CIDEB OR4K17 DAAM1 MBIP NUBPL SERPINA1 RAD51B EXD2 OR4E1 CBLN3 RPS29 NPAS3 CDCA4 MAX MTHFD1 DGLUCY ZC2HC1C ABCD4 TMX1 TTC7B MIS18BP1 TMEM179 OR11H12 PNP RABGGTA DORIP1 POTEM ZNF410 PPP1R13B ERO1A OR4Q3 CCNK GEMIN2 SYNDIG1L RNASE11 TINF2 KHNYN TEX22 POLE2 BTBD6 SPTLC2 TTLL5 SERPINA11 CATSPERB DTD2 IL25 FAM177A1 C14orf39 OR4K5 CNIH1 ZFHX2 PSME1 SALL2 CIPC OR4K1 NGB PTGR2 SYNJ2BP-COX16 AK7 DLST AKAP5 SPTB OR4K15 SLC7A7 DCAF4 RAB15 NPC2 TSHR TOX4 DLK1 PPP4R4 HAUS4 AKAP6 KLHL28 CCDC175 KCNH5 TTC8 LGALS3 CHGA MOK GARIN2 SLC24A4 AJUBA HOMEZ FKBP3 OR4E2 EIF5 OR4L1 CLBA1 BBOF1 SUPT16H SERPINA12 SNW1 FOS TM9SF1 MNAT1 TEDC1 DIO3 GPR137C ERH CKB RPS6KA5 CGRRF1 L2HGDH STYX OR10G3 EDDM3B TCL1B WDHD1 IPO4 SLC8A3 IRF2BPL GON7 PPP1R36 ACOT6 SGPP1 PIP4P1 RNASE2 RBM25 KLHL33 EDDM3A RNASE1 OR6S1 DACT1 PTGDR RIPK3 DHRS1 IFT43 DNAL1 ZNF219 VIPAS39 PSMA6 ESR2 CRIP2 TDRD9 EXOC5 CEBPE LTB4R2 PELI2 SEC23A CEP170B FNTB SETD3 SAMD15
